Source: Rummagene, which extracts columns of genes from supplementary tables. Genes are given as human symbols even where the study used another organism, and not in the table's order.

Genes (26): HBA1, LTF, LYZ, KRT33B, CSN2, KRT15, SOD1, KRT1, KRT2, NQO2, KRT10, ALB, TXN, CTSD, LALBA, CAT, CSN1S1, KRT86, PPIA, PRDX1, HBB, KRT84, KRT9, CSN3, RPS27A, KRT33A
Column: jvi.01367-22-s0001.xlsx-combined_protein-Gene; jvi.01367-22-s0001.xlsx-combined_peptide-Gene

Paper: PMC9769374
